Gene lists read by software from the paper's tables and supplementary files (Rummagene). Names were converted to human gene symbols, whatever the organism studied; row order is not kept.

Genes (15): KRT20, KRT9, KRT1, KRT23, KRT3, KRT15, KRT18, KRT5, KRT14, KRT19, KRT4, KRT10, KRT7, KRT17, KRT16
Column: antibiotics-11-01627.nxml--Strains; antibiotics-11-01627.nxml--Sample
Caption: other hand, no isolates exhibited positivity for the KPC production activity, as shown in **Table 5**  Detection of carbapenemase genes in 23 isolatesK1K2K3K4K5K6K7K8K9K10K11K12K13K14K15K16K17K18K19K20K21K22K23

Paper: PMC9686665
